Source: Rummagene, which extracts columns of genes from supplementary tables. Genes are given as human symbols even where the study used another organism, and not in the table's order.

Genes (53): AFDN, ALK, ARID1A, ASXL1, ATM, ATRX, BAP1, BCL2, BCOR, BRAF, BRCA1, BTK, CDKN2A, DCC, DNMT3A, EGFR, EP300, FAT4, FGFR3, FOXN1, GLI2, GRIN2A, GTF2I, HRAS, JAK1, JPH3, KDM6A, KEAP1, KMT2A, L3MBTL3, MAML2, MEN1, MET, MGA, MLH1, MLH3, NF2, NFE2L3, NIPBL, NRAS, NTRK2, NTRK3, PBRM1, PIK3R1, PLEKHG4B, PTPRD, SETD2, SLC34A2, SMARCA4, SPEN, TET1, TET2, XRCC1
Column: TCA-16-e70205-s001.xlsx-S4-Unnamed_6; TCA-16-e70205-s001.xlsx-S5-Supplementary_table_S5_Somatic_mutations_in_genes

Paper: PMC12709650
